Gene lists read by software from the paper's tables and supplementary files (Rummagene). Names were converted to human gene symbols, whatever the organism studied; row order is not kept.

Genes (9): CACNG6 RPL18A RPL21 RPL7 RPL9 RPS26 RPS27 RPS28 RPS3A
Column: fcell-12-1399005.nxml-TABLE_2-Upregulated

Genes (7): CD200R1 CD69 CYP1B1 MS4A1 RGS1 RNASE1 SLC26A4
Column: fcell-12-1399005.nxml-TABLE_2-Unnamed_3

Genes (8): CALML5 CRCT1 KLK12 KRT4 RAET1L SBSN SPRR2D SULT2B1
Column: fcell-12-1399005.nxml-TABLE_3-Upregulated

Genes (9): BPIFA1 BPIFA2 BPIFB1 CAPN13 COL1A2 MMP7 RARRES1 STC1 TNFRSF6B
Column: fcell-12-1399005.nxml-TABLE_3-Unnamed_3

Genes (569): ABCC5 ABCC6 ACACB ACSBG1 ACYP1 ADA2 ADCY9 ADGRL1 ADSS1 AFMID AGPAT4 AK8 AK9 ALDH3B1 ALDH7A1 ALPK3 AMT AMY2B ANKFN1 ANKK1 ANKMY1 ANKRD35 AP3M2 AP4M1 APBB1 APCDD1 ARHGAP39 ARHGAP44 ARMC9 ARMH1 ARPIN ASIC1 ATP6V1B1 AZIN2 B9D2 BAIAP2L1 BANF1 BASP1 BBS5 BCAM BCAS3 BCL7A BCO2 BEST4 BRD7 BTBD9 C10orf95 C11orf16 C19orf44 C1orf87 C20orf96 C2CD2L C6orf118 CACNB3 CACNG6 CALML4 CAPS CATIP CCDC13 CCDC146 CCDC157 CCDC17 CCDC180 CCDC191 CCDC24 CCDC30 CCDC33 CCDC40 CCDC57 CCDC74A CCDC78 CCDC81 CD59 CD99 CDC42BPG CDHR3 CDHR4 CDK11B CDK20 CDON CELSR1 CEP164 CEP19 CEP89 CES1 CES2 CES3 CES4A CFAP100 CFAP157 CFAP184 CFAP263 CFAP43 CFAP45 CFAP46 CFAP52 CFAP57 CFAP58 CFAP61 CFAP65 CFAP73 CFAP74 CFAP99 CGN CHCHD2 CIDEB CIMAP1B CIMIP5 CKB CLMN CMBL CNGA4 CNKSR1 CNTNAP3 CNTRL COL16A1 COL28A1 COL4A5 COL4A6 COQ8B COX19 CPAMD8 CPLANE2 CRACD CRACDL CROCC CROCC2 CSMD1 CSPP1 CSTPP1 CUEDC1 CXXC4 CYB5D1 CYP2A6 CYP2S1 CYP4F11 DALRD3 DCAKD DCDC1 DDX11 DENND6B DGKZ DLEC1 DMD DMKN DMRT2 DMRT3 DMTN DNAAF1 DNAAF10 DNAH1 DNAH10 DNAH11 DNAH2 DNAH3 DNAH5 DNAH9 DNAI1 DNAI2 DNAJA4 DNAJB13 DNAL4 DNHD1 DRC11 DRC12 DRC4 DRC5 DRC7 DRC8 DRC9 DTX3 DUOX1 DUSP18 DYDC2 DYNC2I1 DYNLL1 DZANK1 DZIP1L EEF1A1 EEF1B2 EFCAB12 EFCAB6 EIF3F EIF4B EML1 EML2 ENKD1 EP400 EPDR1 ERICH3 EXD3 FABP5 FABP6 FAHD2A FAM107A FAM149A FAM161A FAM184A FANK1 FAXDC2 FDXR FER1L5 FHAD1 FKBP9 FMO4 FOXJ1 FOXO3 FRMPD2 FSTL1 FTH1 FUZ GABARAP GABPB2 GALM GALNS GALNT11 GAS2L1 GAS7 GIPR GK GLB1L GLB1L2 GLIS3 GNL3L GOLGA8B GPR162 GRAMD2A GRIN3B GSTM2 H3-3A HAGHL HDAC5 HHAT HILPDA HMGB1 HMGN2 HNRNPA1 HNRNPA3 HSF4 HSP90AB1 HSPG2 HYDIN IFT122 IFT140 IFT172 IFT27 IFT43 IFT54 IGF2BP2 IGFBP2 IGFBP5 IGSF3 IK INHBB INO80B INPP5E INTS3 IQANK1 IQCE IRX3 ITGB5 JHY KATNIP KCNE1 KCTD1 KIAA0319 KIAA2012 KIF24 KIF27 KLHL6 KMT5C KNDC1 KREMEN1 KRT5 KRT8 L3MBTL1 LAMA3 LAMC2 LGALS9C LIG3 LRRC23 LRRC27 LRRC45 LRRC51 LRRC71 LRWD1 LTBP2 LTBP3 MAP1A MAP1LC3A MAPK15 MAPRE3 MARCHF10 MERTK METTL2B MFSD6L MGLL MICAL3 MKS1 MLXIP MOK MORF4L1 MORN1 MORN3 MORN4 MPDZ MRNIP MS4A8 MST1 MTSS1 MTX1 MUC16 MXRA7 MYCBPAP MYH10 MYLK MYO15B MZF1 NCALD NCS1 NEIL1 NEK5 NF2 NFASC NHSL1 NINL NOMO1 NPHP4 NPM1 NT5DC3 NUDC NUDT4 NUMBL NUTF2 NWD1 ODAD1 ODAD3 ODAD4 ODF2 OLFML2A ORAI2 OSBPL6 PABPC1L PAIP2B PALMD PAQR7 PBX2 PCSK5 PCYT1B PDAP1 PDCL3 PDE6B PEX6 PGAM1 PHC1 PHGDH PIN4 PKD1 PLA2G6 PLEKHA4 PLEKHB1 PLIN5 PLTP PLXNB1 PMS2 POLRMT POM121 PPIA PPP1R12B PPP1R16A PPP1R9A PRDX5 PRELID1 PROS1 PROSER3 PRR18 PRR29 PRXL2A PSMC1 PSPH PTMA PWWP3A QTGAL RAB13 RAB36 RABL2A RABL2B RAD52 RAD9A RANBP1 RASA3 RFX2 RGL2 RHPN1 RIBC2 RND2 RPGR RPL10 RPL10A RPL12 RPL13 RPL13A RPL14 RPL18A RPL21 RPL22 RPL23 RPL23A RPL24 RPL27A RPL29 RPL3 RPL4 RPL41 RPL6 RPL7 RPL7A RPL7L1 RPL9 RPLP0 RPLP1 RPS15 RPS15A RPS18 RPS2 RPS20 RPS23 RPS25 RPS26 RPS27 RPS27A RPS28 RPS3A RPS7 RPS8 RPSA RSPH1 RUVBL1 SAXO4 SCAMP5 SDHAF4 SDHC SEC14L3 SELENOW SEPTIN5 SFXN2 SFXN3 SHANK2 SHROOM3 SLC13A2 SLC22A4 SLC24A1 SLC25A43 SLC27A1 SLC35D4 SLC35E2B SLC46A1 SLC52A1 SLIT2 SMIM34 SMIM5 SMS SNED1 SNRPG SNX29 SPACA9 SPAG17 SPCS2 SPIRE2 SRGAP3 SRRM1 SSBP3 SSBP4 ST13 ST6GALNAC2 STEAP3 STK33 STK36 STMND1 STPG1 STX2 SULT2B1 SVOPL SYNE1 SYNGAP1 SYTL3 TACC2 TBCA TCEA2 TCEAL3 TCP11L2 TECR TEKT2 TENM4 THBS3 TIPE1 TMA7 TMCC2 TMEM120B TMEM212 TMEM231 TMEM234 TMEM63A TMSB4X TMT1A TOGARAM2 TOMM40 TP73 TPM2 TPPP TPPP3 TRIM56 TRMT9B TSPOAP1 TTC16 TTC21A TTLL1 TTLL10 TTLL5 TUB TUBA1A TUBG2 TULP3 TYW1 UBB UBC UBXN10 UBXN11 UFC1 UNC119B UPF3A USH1C USP2 VCAN VDAC2 VMAC VWA3A VWA3B VWA7 WASHC2C WBP1 WDR19 WDR27 WDR31 WDR83 WDR93 WFDC6 WHRN WLS WNT9A XPNPEP3 YBX1 ZCWPW1 ZDHHC1 ZDHHC11 ZDHHC11B ZFHX2 ZNF264 ZNF273 ZNF334 ZNF396 ZNF440 ZNF584 ZNF585B ZNF594 ZNF607 ZNF608 ZNF808 ZSCAN18
Column: Table1.XLSX-Exvivo_Upregulated-ENSEMBL

Genes (585): ABCC5 ABCC6 ACACB ACSBG1 ACYP1 ADA2 ADCY9 ADGRL1 ADSS1 AFMID AGPAT4 AK8 AK9 ALDH3B1 ALDH7A1 ALPK3 AMT AMY2B ANKFN1 ANKK1 ANKMY1 ANKRD35 AP3M2 AP4M1 APBB1 APCDD1 ARHGAP39 ARHGAP44 ARMC9 ARMH1 ARPIN ASIC1 ATP6V1B1 AZIN2 B9D2 BAIAP2L1 BANF1 BASP1 BBS5 BCAM BCAS3 BCL7A BCO2 BEST4 BRD7 BTBD9 C10orf95 C11orf16 C19orf44 C1orf87 C20orf96 C2CD2L C6orf118 CACNB3 CACNG6 CALML4 CAPS CATIP CCDC13 CCDC146 CCDC157 CCDC17 CCDC180 CCDC191 CCDC24 CCDC30 CCDC33 CCDC40 CCDC57 CCDC74A CCDC78 CCDC81 CD59 CD99 CDC42BPG CDHR3 CDHR4 CDK11B CDK20 CDON CELSR1 CEP164 CEP19 CEP89 CES1 CES2 CES3 CES4A CFAP100 CFAP157 CFAP184 CFAP263 CFAP43 CFAP45 CFAP46 CFAP52 CFAP57 CFAP58 CFAP61 CFAP65 CFAP73 CFAP74 CFAP99 CGN CHCHD2 CIDEB CIMAP1B CIMIP5 CKB CLMN CMBL CNGA4 CNKSR1 CNTNAP3 CNTRL COL16A1 COL28A1 COL4A5 COL4A6 COQ8B COX19 CPAMD8 CPLANE2 CRACD CRACDL CROCC CROCC2 CSMD1 CSPP1 CSTPP1 CUEDC1 CXXC4 CYB5D1 CYP2A6 CYP2S1 CYP4F11 DALRD3 DCAKD DCDC1 DDX11 DENND6B DGKZ DLEC1 DMD DMKN DMRT2 DMRT3 DMTN DNAAF1 DNAAF10 DNAH1 DNAH10 DNAH11 DNAH2 DNAH3 DNAH5 DNAH9 DNAI1 DNAI2 DNAJA4 DNAJB13 DNAL4 DNHD1 DRC11 DRC12 DRC4 DRC5 DRC7 DRC8 DRC9 DTX3 DUOX1 DUSP18 DYDC2 DYNC2I1 DYNLL1 DZANK1 DZIP1L EEF1A1 EEF1B2 EFCAB12 EFCAB6 EIF3F EIF4B EML1 EML2 ENKD1 EP400 EPDR1 ERICH3 EXD3 FABP5 FABP6 FAHD2A FAM107A FAM149A FAM161A FAM184A FANK1 FAXDC2 FDXR FER1L5 FHAD1 FKBP9 FMO4 FOXJ1 FOXO3 FRMPD2 FSTL1 FTH1 FUZ GABARAP GABPB2 GALM GALNS GALNT11 GAS2L1 GAS7 GIPR GK GLB1L GLB1L2 GLIS3 GNL3L GOLGA8B GPR162 GRAMD2A GRIN3B GSTM2 H3-3A HAGHL HDAC5 HHAT HILPDA HMGB1 HMGN2 HNRNPA1 HNRNPA3 HSF4 HSP90AB1 HSPG2 HYDIN IFT122 IFT140 IFT172 IFT27 IFT43 IFT54 IGF2BP2 IGFBP2 IGFBP5 IGSF3 IK INHBB INO80B INPP5E INTS3 IQANK1 IQCE IRX3 ITGB5 JHY KATNIP KCNE1 KCTD1 KIAA0319 KIAA2012 KIF24 KIF27 KLHL6 KMT5C KNDC1 KREMEN1 KRT5 KRT8 L3MBTL1 LAMA3 LAMC2 LGALS9C LIG3 LOC102723728 LOC107983987 LRRC23 LRRC27 LRRC45 LRRC51 LRRC71 LRWD1 LTBP2 LTBP3 MAP1A MAP1LC3A MAPK15 MAPRE3 MARCHF10 MERTK METTL2B MFSD6L MGLL MICAL3 MKS1 MLXIP MOK MORF4L1 MORN1 MORN3 MORN4 MPDZ MRNIP MS4A8 MST1 MT-ATP6 MT-ATP8 MT-CO1 MT-CO2 MT-CO3 MT-CYB MT-ND1 MT-ND2 MT-ND3 MT-ND4 MT-ND4L MT-ND5 MT-ND6 MTSS1 MTX1 MUC16 MXRA7 MYCBPAP MYH10 MYLK MYO15B MZF1 NCALD NCS1 NEIL1 NEK5 NF2 NFASC NHSL1 NINL NOMO1 NOMO2 NPHP4 NPM1 NT5DC3 NUDC NUDT4 NUMBL NUTF2 NWD1 ODAD1 ODAD3 ODAD4 ODF2 OLFML2A ORAI2 OSBPL6 PABPC1L PAIP2B PALMD PAQR7 PBX2 PCSK5 PCYT1B PDAP1 PDCL3 PDE6B PEX6 PGAM1 PHC1 PHGDH PIN4 PKD1 PLA2G6 PLEKHA4 PLEKHB1 PLIN5 PLTP PLXNB1 PMS2 POLRMT POM121 PPIA PPP1R12B PPP1R16A PPP1R9A PRDX5 PRELID1 PROS1 PROSER3 PRR18 PRR29 PRXL2A PSMC1 PSPH PTMA PWWP3A QTGAL RAB13 RAB36 RABL2A RABL2B RAD52 RAD9A RANBP1 RASA3 RFX2 RGL2 RHPN1 RIBC2 RND2 RPGR RPL10 RPL10A RPL12 RPL13 RPL13A RPL14 RPL18A RPL21 RPL22 RPL23 RPL23A RPL24 RPL27A RPL29 RPL3 RPL4 RPL41 RPL6 RPL7 RPL7A RPL7L1 RPL9 RPLP0 RPLP1 RPS15 RPS15A RPS18 RPS2 RPS20 RPS23 RPS25 RPS26 RPS27 RPS27A RPS28 RPS3A RPS7 RPS8 RPSA RSPH1 RUVBL1 SAXO4 SCAMP5 SDHAF4 SDHC SEC14L3 SELENOW SEPTIN5 SFXN2 SFXN3 SHANK2 SHROOM3 SLC13A2 SLC22A4 SLC24A1 SLC25A43 SLC27A1 SLC35D4 SLC35E2B SLC46A1 SLC52A1 SLIT2 SMIM34 SMIM5 SMS SNED1 SNRPG SNX29 SPACA9 SPAG17 SPCS2 SPIRE2 SRGAP3 SRRM1 SSBP3 SSBP4 ST13 ST6GALNAC2 STEAP3 STK33 STK36 STMND1 STPG1 STX2 SULT2B1 SVOPL SYNE1 SYNGAP1 SYTL3 TACC2 TBCA TCEA2 TCEAL3 TCP11L2 TECR TEKT2 TENM4 THBS3 TIPE1 TMA7 TMCC2 TMEM120B TMEM212 TMEM231 TMEM234 TMEM63A TMSB4X TMT1A TOGARAM2 TOMM40 TP73 TPM2 TPPP TPPP3 TRIM56 TRMT9B TSPOAP1 TTC16 TTC21A TTLL1 TTLL10 TTLL5 TUB TUBA1A TUBG2 TULP3 TYW1 UBB UBC UBXN10 UBXN11 UFC1 UNC119B UPF3A USH1C USP2 VCAN VDAC2 VMAC VWA3A VWA3B VWA7 WASHC2C WBP1 WDR19 WDR27 WDR31 WDR83 WDR93 WFDC6 WHRN WLS WNT9A XPNPEP3 YBX1 ZCWPW1 ZDHHC1 ZDHHC11 ZDHHC11B ZFHX2 ZNF264 ZNF273 ZNF334 ZNF396 ZNF440 ZNF584 ZNF585B ZNF594 ZNF607 ZNF608 ZNF808 ZSCAN18
Column: Table1.XLSX-Exvivo_Upregulated-SYMBOL

Genes (1653): ABCA1 ABCC4 ABCD3 ABCE1 ABHD13 ABHD17C ABHD5 ABRACL ABRAXAS2 ACAP2 ACBD3 ACER3 ACP5 ACSL3 ACSL4 ACSL5 ACTR2 ACTR3 ACTR6 ADAM10 ADAM9 ADCY7 ADI1 ADK ADO ADTRP AEN AFF4 AGA AGFG1 AGL AGPS AGR2 AHCYL2 AHR AK3 AKAP11 AKR1B10 ALDH1A1 ALDH1A3 ALG11 ALG14 ALG6 ALPL AMD1 AMMECR1 AMN ANAPC13 ANKIB1 ANKRD12 ANKRD13A ANKRD22 ANKRD46 ANKRD49 ANLN ANO8 AP1AR AP3B1 AP3M1 AP4E1 AP5M1 APOL3 APOL6 APPBP2 APPL1 AQP5 ARAP2 ARF4 ARFGAP3 ARFGEF2 ARFIP1 ARHGAP12 ARHGAP20 ARHGAP29 ARHGAP30 ARHGAP5 ARHGDIB ARHGEF1 ARHGEF16 ARHGEF3 ARHGEF6 ARID2 ARID4A ARID5B ARL1 ARL15 ARL4C ARL5A ARL5B ARL6IP1 ARL6IP5 ARL6IP6 ARL8B ARMC1 ARPC2 ARPC5 ARPP19 ARRDC3 ASAH1 ASAP1 ASAP2 ASCC3 ASF1A ASPH ASPHD2 ASRGL1 ATAD1 ATAD2 ATAD2B ATE1 ATF1 ATG12 ATG14 ATG5 ATL2 ATM ATP10B ATP11B ATP11C ATP13A3 ATP13A5 ATP1B1 ATP2C1 ATP5F1C ATP5MF ATP6V1G1 ATP7A ATP8A1 ATP8B1 ATXN7 AVPI1 AZGP1 B2M B3GNT2 B4GALT5 BACH1 BANK1 BARD1 BATF BATF2 BBX BCAP29 BCAT1 BCL10 BCL2L15 BET1 BID BIN1 BIN2 BIRC2 BIRC3 BIRC6 BLOC1S1 BLOC1S2 BLOC1S6 BLTP1 BLTP3A BLZF1 BMAL1 BMAL2 BMI1 BMP1 BMP3 BMPR1B BNIP2 BNIP3L BORA BORCS7 BPIFB1 BPNT2 BRD10 BROX BRWD1 BTAF1 BTBD1 BTG1 BTG3 BUB3 BZW2 C10orf88 C1GALT1 C1GALT1C1 C1orf21 C1orf52 C2 C21orf91 C2orf69 C3orf38 C5orf22 C5orf24 C6orf120 C6orf62 CA12 CA13 CAAP1 CALU CAMK2D CAMSAP2 CAND1 CAPN15 CAPN8 CAPZA1 CAPZA2 CARD19 CARNMT1 CASD1 CASP2 CASP3 CASP7 CATSPERB CAV2 CAVIN2 CBFB CBLL1 CBR3 CCDC14 CCDC186 CCDC50 CCDC6 CCDC90B CCNB1 CCNC CCNG1 CCNG2 CCNO CCNT1 CCNT2 CCNYL1 CCPG1 CCR5 CCSER2 CD164 CD2 CD200R1 CD274 CD2AP CD302 CD36 CD3D CD3E CD47 CD52 CD55 CD58 CD6 CD69 CD74 CD84 CD8A CD96 CDC20 CDC20B CDC27 CDC42BPA CDC42EP2 CDC42SE2 CDC50A CDC73 CDK1 CDK17 CDK6 CDKN1B CDR2 CDT1 CEACAM5 CEACAM6 CELF2 CENPU CENPX CEP15 CEP20 CEP350 CEP85L CERT1 CFL2 CGGBP1 CGRRF1 CHD1 CHD9 CHIC1 CHM CHML CHMP1B CHMP2B CHMP3 CHPT1 CHST2 CHUK CILK1 CKAP2 CKAP4 CLDN12 CLDND1 CLEC2B CLEC2D CLEC7A CLIC4 CLINT1 CLIP2 CLK1 CLOCK CMAS CMTR2 CNEP1R1 CNIH1 CNIH4 CNKSR3 CNN3 CNOT6L CNPY2 COBLL1 COG3 COG5 COMMD10 COMMD2 COMMD8 COPB1 COPS2 COQ10B CORO1A CPD CPEB2 CPEB3 CPEB4 CPNE3 CRAT CRBN CREB1 CREB3L1 CREB3L4 CREBRF CREBZF CRLF3 CRLS1 CRTC3 CRYBG3 CRYM CRYZ CSF1 CSNK1G3 CSNK2B CSTA CTDSPL CTDSPL2 CTNNBIP1 CTPS1 CTSC CTSO CTTNBP2 CTTNBP2NL CUL3 CUL5 CXADR CXCL1 CXCL16 CXCL6 CXCR6 CYB561D2 CYB5B CYB5R4 CYLD CYP1B1 CYP2R1 CYP4X1 CYRIB DAPK2 DBNDD1 DCK DCP2 DCPH1 DCTN6 DCUN1D1 DCUN1D5 DDHD1 DDX21 DDX3X DEK DENND1B DENND4A DENND6A DEPTOR DERL1 DESI2 DGKD DGKE DHX15 DHX29 DICER1 DIPK2A DIS3 DISP1 DLD DLG1 DMXL1 DNAJB14 DNAJB9 DNAJC3 DNM1L DNPEP DOCK10 DOP1A DPH3 DPM1 DPP8 DPY19L3 DPY19L4 DPYD DR1 DRAM1 DTWD1 DTWD2 DUOXA2 DUSP6 DYNLT3 E2F5 E2F7 ECHDC1 ECT2 EDEM3 EEA1 EFR3A EHBP1 EHD3 EID1 EIF1AX EIF2AK3 EIF2S1 EIF3M EIF6 ELK4 ELMOD2 ELOVL5 EMB EML4 ENC1 ENPP4 ENTPD1 ENTPD5 EPM2AIP1 EPS15 EPS8L3 ERAP2 ERGIC2 ERO1A ERO1B ESCO1 ESRP1 ETAA1 ETFA ETFRF1 ETHE1 ETNK1 ETS1 EXOC5 EXOC6 EXOC8 EZH2 F2R F3 FAM107B FAM110C FAM135A FAM13B FAM169A FAM199X FAM217B FAM3D FAM76B FAM91A1 FANCI FANCL FAR1 FAR2 FAS FASTKD2 FASTKD3 FBLIM1 FBP1 FBXL17 FBXL3 FBXL5 FBXO11 FBXO28 FBXO30 FBXO33 FBXO45 FBXW7 FCHO2 FCHSD2 FEM1B FEM1C FER1L6 FEZ2 FGD4 FGD6 FGFBP1 FGFR1OP2 FGFR2 FHIP2A FHL2 FKBP14 FLNC FMNL3 FMR1 FNBP4 FNDC3B FNIP1 FNIP2 FOXA3 FOXN2 FOXQ1 FPGT FREM2 FRMD3 FRMD4B FRS2 FRYL FUT3 FUT6 FUT8 FYTTD1 FZD3 FZD5 G2E3 G3BP2 GABPA GABPB1 GALE GALNT1 GALNT10 GALNT12 GALNT3 GALNT5 GALNT7 GBP2 GBP4 GCH1 GCNT3 GDE1 GEMIN7 GEN1 GFPT1 GGH GHITM GLCE GLIPR1 GLRX GLS GMDS GMFB GMIP GMPS GNA13 GNAI1 GNAI3 GNE GNL3 GNPDA2 GNPNAT1 GNPTAB GOLGA5 GOLGA7 GOLT1B GORAB GORASP2 GOSR2 GPAT3 GPCPD1 GPD1L GPD2 GPN3 GPNMB GPR160 GPR180 GPR87 GPRIN3 GPT2 GPX2 GRHL3 GRN GSAP GSKIP GSPT1 GSTA4 GSTK1 GTF2A1 GTF2A2 GTPBP8 GUK1 GULP1 GXYLT1 GYG1 H2AZ1 HACD2 HAPSTR1 HAS3 HAUS3 HBP1 HDAC9 HECA HECTD2 HELLS HERPUD1 HID1 HIF1A HINT3 HIVEP3 HK2 HLA-B HLA-C HLA-DMA HLA-DMB HLA-DOA HLA-DPA1 HLA-DPB1 HLA-DQA1 HLA-DQB1 HLA-DRA HLA-DRB1 HLA-DRB5 HLA-E HLA-F HLA-G HNMT HOMER3 HOOK3 HPCAL1 HPGD HPRT1 HPSE HS2ST1 HS3ST1 HSD17B11 HSPA13 HSPA14 HSPA1B HYCC1 HYCC2 HYLS1 IBTK ID2 IDE IDO1 IER3IP1 IFI16 IFIT5 IFNAR1 IFNGR1 IFNGR2 IFRD1 IGFBP3 IKZF1 IKZF2 IKZF5 IL15 IL15RA IL1R1 IL1RAP IL2RG IL32 IL6ST IMPA1 INO80D INPP5F INSIG2 IRAK3 IREB2 IRF1 IRS2 ITGA1 ITGA4 ITGAE ITGAV ITGB7 ITGB8 ITM2B ITPRID2 IVNS1ABP JAK2 JAML JARID2 JKAMP JMJD1C JMY KAT2B KATNBL1 KBTBD2 KCNE3 KCNJ15 KCNK1 KCNK6 KCTD6 KDELR2 KDELR3 KDM6A KDM7A KIF21B KIF5B KITLG KLF3 KLF5 KLHDC7B KLHL15 KLHL24 KLHL28 KPNA5 KRAS KRR1 KRT7 KYAT3 KYNU L3MBTL3 LACC1 LACTB LACTB2 LAMP2 LAMTOR3 LAMTOR5 LANCL1 LAPTM4B LARP1B LARP4 LATS2 LBR LCK LCOR LCORL LEMD3 LEPROTL1 LGALSL LGI1 LIFR LIN54 LINS1 LIPA LMAN1 LMBRD1 LMBRD2 LMO7 LNPEP LNX2 LONRF1 LOX LOXL1 LPAR1 LPAR6 LPXN LRCH1 LRP12 LRP3 LRRC40 LRRC58 LRRC59 LRRC8A LRRC8B LRRC8D LSM5 LTN1 LUC7L2 LYN LYNX1 LYPD2 LYPLA1 LYPLAL1 LYSMD3 LYZ MACC1 MAD2L1 MAGI3 MAGT1 MAIP1 MAL2 MALT1 MAN1A1 MAN2A1 MANEA MAOA MAP4K1 MAP4K3 MAPK6 MAPK8 MARCHF5 MARCHF7 MARCKSL1 MASTL MBIP MBLAC2 MBNL1 MBNL3 MBTD1 MCIDAS MCTP2 MCU MCUB MDFI MDFIC ME1 MED13 MED21 MED4 MED8 MET METRNL METTL4 MEX3C MFAP3 MFHAS1 MFSD8 MGAT4A MGST1 MIB1 MICAL2 MICU2 MIER1 MIER3 MIMS1 MINDY2 MIS18BP1 MLLT3 MMADHC MMGT1 MMS22L MOAP1 MOB1A MOB1B MOB4 MON2 MORC3 MPP7 MPZL2 MROH6 MRPL19 MRPL42 MRPS6 MRS2 MS4A1 MTAP MTF2 MTFR1 MTHFD2 MTHFD2L MTMR6 MTMR9 MTPN MTUS1 MYCBP2 MYD88 MYLIP MYNN MYSM1 MZT1 NAA16 NAA30 NAA50 NABP1 NAGLU NAPEPLD NAPG NBEAL1 NBN NCEH1 NCK1 NCKAP1 NCMAP NCOA3 NDC1 NDFIP1 NDFIP2 NDUFAF5 NDUFB8 NDUFC2 NEBL NEDD1 NEK2 NEK7 NF1 NFAT5 NHLRC3 NIPA2 NIPAL2 NIPSNAP3A NKTR NKX3-1 NLRC3 NLRC5 NMD3 NME1 NOL10 NPAT NPDC1 NPL NR2C1 NR3C1 NRAS NRIP1 NSF NT5DC2 NUDCD1 NUDT12 NUDT21 NUDT22 NUDT8 NUFIP2 NUP54 NUP58 NXT2 OAT ODC1 OGFRL1 OPA1 ORC5 ORMDL1 OSBPL8 OSER1 OSGIN2 OSTF1 OSTM1 OTUD6B OTULIN OXCT1 OXSR1 PABIR2 PAG1 PALS1 PAM PANK3 PAPOLG PAPSS2 PAQR3 PAQR4 PARP11 PATL1 PAWR PAX3 PAXBP1 PCGF5 PCMT1 PCMTD1 PCNP PCYOX1 PDCD10 PDE12 PDE4D PDE8A PDIK1L PDK1 PDLIM2 PDP1 PDS5A PDZD8 PELI2 PGM2 PGM3 PGRMC2 PHACTR2 PHC3 PHF20L1 PHF6 PHIP PHLDA1 PHTF2 PI3 PI4K2B PICALM PIGA PIGK PIK3C2A PIK3CA PIK3CB PIKFYVE PIM1 PIM3 PITPNB PITPNC1 PJA2 PKN2 PLA2G4A PLA2R1 PLAA PLAAT4 PLAG1 PLEKHA1 PLEKHA2 PLEKHF1 PLEKHF2 PLEKHH2 PLIN2 PLK4 PLOD2 PLPP6 PLS1 PLS3 PLXDC1 PMF1 PNPLA8 PNRC1 POC1B POGLUT3 POLR1F POLR2K POLR2M POMP PPA2 PPCS PPFIA3 PPIP5K2 PPM1A PPM1B PPM1M PPP1CB PPP1CC PPP1R12A PPP1R16B PPP1R18 PPP1R2 PPP1R3D PPP2CA PPP2R5A PPP3CA PPP3CC PPP3R1 PPP4R2 PPP4R3A PPP6C PPTC7 PRDM1 PRELID3B PREP PRKAA1 PRKAA2 PRKAB1 PRKACB PRKAR2B PRKCH PRKD3 PROSER1 PRPF39 PRPF40A PRPS2 PRRC1 PRSS16 PRSS23 PRSS8 PSMA1 PSMA2 PSMA3 PSMB8 PSMD12 PSMD5 PSME4 PSTPIP2 PTAR1 PTBP2 PTBP3 PTER PTK6 PTP4A1 PTP4A2 PTPN12 PTPN22 PTPN4 PTPN7 PTPRCAP PURB PUS7L PXDC1 PYCR1 QKI QSER1 RAB10 RAB11A RAB11FIP2 RAB12 RAB14 RAB18 RAB1A RAB21 RAB22A RAB27A RAB27B RAB2A RAB33B RAB37 RAB5A RAB5C RAB5IF RAB8B RAB9A RABGAP1L RABGGTB RALA RALGPS2 RANBP17 RANBP6 RANBP9 RAP1A RAP1GDS1 RAP2A RAP2C RAPGEF3 RAPGEF5 RAPH1 RARB RASA2 RASEF RASGRP1 RASSF1 RASSF3 RB1 RBIS RBM18 RBM3 RBM7 RBMXL1 RBPJ RBPMS RBX1 RC3H2 RCAN1 RCHY1 RCN2 RDH10 RDH11 REEP3 REL RELCH RELL2 RESF1 RFK RFTN1 RFX7 RFXAP RGS1 RGS10 RHBDF1 RHOBTB3 RHOC RHOF RHOU RIC1 RICTOR RIDA RIF1 RIMOC1 RINT1 RIOK2 RIOK3 RIPK2 RIT1 RLF RLIG1 RMDN2 RNASE1 RND3 RNF103 RNF11 RNF114 RNF138 RNF139 RNF149 RNF19A RNF19B RNF2 RNF217 RNF38 RNF39 RNFT1 RNGTT RO60 RORA RP2 RPL26 RPP30 RPRM RPS6KA3 RPS6KA4 RRAGC RRN3 RSBN1 RSBN1L RSL24D1 RUNX3 RYBP S100A13 S100A14 S100A16 S100A4 S100P SACK1A SACK1D SACS SAMD12 SAMD4A SAMD8 SAMTOR SAR1A SASH3 SC5D SCAMP1 SCARB2 SCEL SCML1 SCOC SCYL2 SDCBP SDCBP2 SDE2 SDHAF2 SDHAF3 SDHD SDR16C5 SEC23A SEC24A SEC24D SEC61G SEC62 SECTM1 SEH1L SEL1L SEL1L3 SELENOF SELENOI SEMA4D SEPSECS SEPTIN6 SERINC1 SERP1 SERPINB3 SERPINB8 SESN3 SESTD1 SETBP1 SETD7 SF3B1 SFN SFT2D1 SGK1 SGMS1 SH3BGRL SH3BGRL2 SH3BGRL3 SH3BP1 SH3GLB1 SHOC2 SIKE1 SIPA1L2 SIRAL1 SIRT1 SKA2 SKIL SLBP SLC10A5 SLC10A7 SLC12A2 SLC15A2 SLC15A4 SLC16A9 SLC17A5 SLC19A2 SLC25A24 SLC25A28 SLC25A30 SLC25A32 SLC25A36 SLC25A40 SLC25A46 SLC26A4 SLC2A13 SLC30A1 SLC30A6 SLC30A7 SLC30A9 SLC31A1 SLC31A2 SLC35A1 SLC35A3 SLC35A5 SLC35C1 SLC35F5 SLC35G1 SLC36A4 SLC38A1 SLC38A2 SLC39A14 SLC39A8 SLC40A1 SLC41A2 SLC46A3 SLC4A4 SLC4A7 SLC66A3 SLC7A1 SLC7A11 SLC9A6 SLFN11 SLFN5 SLK SMAD5 SMAP1 SMARCE1 SMC4 SMC5 SMCHD1 SMIM13 SMIM15 SMNDC1 SMPD1 SMURF2 SNAP23 SNN SNRNP27 SNTA1 SNX13 SNX16 SNX18 SNX4 SNX6 SOCS4 SOCS5 SOS2 SOWAHC SOX21 SP3 SPAST SPCS3 SPDEF SPDL1 SPIN4 SPOPL SPTSSA SQOR SREK1IP1 SRP19 SRP72 SRP9 SRPK1 SRSF11 SRSF2 SS18L2 SSR1 SSX2IP ST3GAL1 ST3GAL4 ST3GAL5 ST8SIA4 STAG2 STAT1 STAU2 STEAP2 STEAP4 STK17A STK17B STK26 STK3 STK38L STK39 STMP1 STRN STRN3 STS STT3B STX3 STXBP3 STXBP5 STYX SUB1 SUCO SUMO3 SUN2 SURF4 SUZ12 SVIP SYCP2 SYNCRIP SYNGR2 SYNJ1 SYPL1 TAB2 TACC1 TAF13 TAF1D TAF2 TAOK1 TAP1 TAP2 TAPBPL TBC1D10C TBC1D12 TBC1D15 TBC1D23 TBC1D30 TBC1D4 TBC1D8B TBC1D9 TBK1 TBKBP1 TBL1XR1 TC2N TCEAL8 TCIRG1 TENT2 TENT5A TET2 TFAM TFF1 TFG TFPI TFPI2 TFRC TGDS TGFA TGFBR1 TGFBR2 TGM2 THAP5 THRB TIA1 TIFA TIMM17A TIPRL TLCD4 TLK1 TLR2 TLR3 TM4SF1 TM9SF3 TMC6 TMC8 TMED2 TMED3 TMED5 TMED7 TMEM106B TMEM117 TMEM123 TMEM126A TMEM126B TMEM131L TMEM135 TMEM150C TMEM161B TMEM165 TMEM167A TMEM167B TMEM168 TMEM170A TMEM243 TMEM260 TMEM263 TMEM267 TMEM33 TMEM39A TMEM64 TMEM65 TMEM87A TMEM87B TMEM9B TMOD3 TMPO TMSB10 TMTC3 TMX1 TMX3 TNFAIP8 TNFRSF10A TNFRSF10D TNFRSF18 TNFSF10 TNKS2 TNPO1 TOX3 TPBG TPD52 TPD52L1 TPRKB TRA2B TRAF3IP3 TRAF5 TRAM1 TRAPPC13 TRAPPC6B TRIAP1 TRIM22 TRIM23 TRIM31 TRIM33 TRIM7 TRIQK TRMT10C TRMT13 TRPM7 TRUB1 TSEN15 TSLIG3A TSN TSNAX TSPAN13 TSPAN4 TSPAN8 TST TTC13 TTC14 TTC19 TTC33 TTC39A TTC39B TUBA4A TUG1 TWF2 TWSG1 TXNDC17 TXNDC9 TYW5 UAP1 UBA3 UBA6 UBE2B UBE2D1 UBE2E1 UBE2F UBE2G1 UBE2J1 UBE2K UBE2Q2 UBE2W UBE4A UBLCP1 UBP1 UBQLN1 UBR3 UBTD2 UBXN4 UCHL5 UFL1 UGCG UGGT2 UGP2 UHMK1 UHRF2 UMAD1 UPP1 UPRT UQCR11 USP1 USP14 USP15 USP25 USP38 USP45 USP46 USP53 USPL1 UTP15 UTP20 VAMP3 VAMP4 VAMP5 VAMP7 VBP1 VCF1 VCPIP1 VGLL1 VMA12 VPS13A VPS13C VPS26A VPS26C VPS29 VPS37A VPS37B VPS50 VPS54 VSIG2 VSIR VTA1 WAC WARS1 WASHC4 WASL WDFY1 WDR26 WDR36 WDR83OS WIPI1 WNT5A WWP1 XBP1 XPO1 XPO4 XRN1 YEATS4 YES1 YIPF1 YIPF5 YKT6 YOD1 YPEL5 YRDC YTHDC2 YTHDF3 ZAP70 ZBED5 ZBTB1 ZBTB11 ZBTB2 ZBTB21 ZBTB24 ZBTB34 ZBTB38 ZBTB41 ZBTB6 ZC3H12C ZCCHC10 ZDHHC17 ZDHHC20 ZDHHC21 ZFP91 ZHX1 ZKSCAN8 ZMAT3 ZMPSTE24 ZMYM5 ZMYM6 ZMYND19 ZNF107 ZNF138 ZNF148 ZNF207 ZNF24 ZNF254 ZNF267 ZNF281 ZNF292 ZNF300 ZNF467 ZNF518A ZNF518B ZNF639 ZNF644 ZNF654 ZNF655 ZNF678 ZNF680 ZNF800 ZNF92 ZNRF2 ZRANB2 ZSCAN31 ZUP1 ZWILCH ZWINT ZXDB ZYX
Column: Table1.XLSX-Exvivo_Downregulated-ENSEMBL

Paper: PMC11303191 (part 1 of 3)
